Source: Rummagene, which extracts columns of genes from supplementary tables. Genes are given as human symbols even where the study used another organism, and not in the table's order.

Genes (5): AGTR2, GAPDH, IL3, IL4, TGFB1
Column: 12931_2026_3735_MOESM2_ESM.xlsx-Sheet1-Unnamed_0

Paper: PMC13670625
